Gene lists read by software from the paper's tables and supplementary files (Rummagene). Names were converted to human gene symbols, whatever the organism studied; row order is not kept.

Genes (9): ADRA2A, ADRA2B, AKT1, DNMT1, DNMT3A, DNMT3B, GAPDH, MAPK14, MBD2
Column: 204_2024_3728_MOESM1_ESM.docx-0-Gene

Paper: PMC11168996
